Paper: PMC10844833 (part 2 of 6)
Source: Rummagene, which extracts columns of genes from supplementary tables. Genes are given as human symbols even where the study used another organism, and not in the table's order.

Column: mmc2.xlsx-Supplementary_Table_S1-Unnamed_26
Genes (2296): SORD COPG1 STXBP1 FABP3 ANXA11 PRMT1 DPYSL2 HMCN1 ERC1 GANAB RARRES2 LAMB1 TIMP1 DCTD DKK1 CHMP1A AHSA1 VASN GTF2F2 PPM1F KDM1A GMPR2 USP9X SEC23A MYCBP PSMB6 PCBD1 UBE2N MSH2 LONP1 CBX3 PHF5A CARM1 ESYT2 PTS IGFBP2 AXL SAR1B FGFBP3 VPS52 EXT2 CX3CL1 POMGNT1 RARRES1 RPRD1B TMOD3 RNPEP TIMCC RAB6A ITGA6 ACTN3 DDX42 SPAG9 RPLP2 RBM26 CIAO2A PAFAH1B1 SLC38A10 ADGRG1 ITM2B FNTA H1-4 PPIA DCUN1D5 PCDH20 ADAM15 PITHD1 ARIH2 CBX1 RPL3 PDCD5 TRIM28 GNB2 PCBP2 CFL2 ETF1 MILR1 ANP32A SRPX SF3B3 TOP2A PCK2 DYNLL1 PTPA IMPA1 UPF3B UBR4 ARL3 RPS29 MARCKSL1 ARHGEF1 EIF3D GPHN AAMP ARSA SLPI LAMA4 RCCD1 NIT2 STAM2 MORF4L1 NIBAN1 HSPB1 TTC38 MTPN RRM1 ELAVL1 COTL1 KMT2C PSME1 LUC7L IGF2BP2 OAT EFHD2 LSM3 SWAP70 SFPQ CCT5 KRT18 RPS24 SH3BGRL MKI67 UBA2 SRSF2 ARL6IP1 POLR2G MTREX AP2M1 TES SF3B4 PSMD1 EPS15L1 AKAP8 COPA PRKACA KYAT3 DTYMK ACTL6A BZW1 MARCKS NLE1 DNAJC3 TXNRD1 ANXA3 F11R AACS COMMD2 G6PD UBE2V2 RBKS XPO5 NIBAN2 RPL7L1 ATP5F1A DNAJC8 EXOSC4 PDIA4 BAG3 NCAPD2 HSP90AB1 BROX MEGF8 LNPEP ITGB1 BAX PPP2R5D SZRD1 SNRPD1 RPL35A NCSTN NRP1 YLPM1 COPS3 GCNT2 ECM1 CBR1 COLGALT1 ARRDC1 DNAJA2 ECE1 STXBP5 HARS1 PODXL HAGH WDR12 IARS2 PLOD1 PIN1 RPL6 CARHSP1 RSPRY1 GSS GOLM1 VARS1 SPTAN1 CCBE1 PAWR THOP1 AKR1D1 PRPSAP1 COMMD7 TUBB4B ADAM10 SHPK PNP DYRK1A ECI1 ISYNA1 PSMD4 NACA GTF2I RAP2B CDCP1 LRRFIP1 DNMBP ALG2 PSMD13 FEN1 TACSTD2 DSC2 NUDT4 PLCB3 NCAPG MAPK1 PFDN1 PM20D2 ATXN10 RPL15 LGALS3 EIF3E MAN2A1 PPP4R2 C1QBP IQGAP1 ELP1 COPS2 IFI16 DHPS CNPY2 GBP2 PSMA7 AKR1A1 LAMA5 RPL19 USP19 SUPT5H MTHFD1 MGP CP HSPA4L GALNT6 COCH PAPSS1 PRDX2 HSD17B10 HSPBP1 GCN1 IFIT3 EHD1 GNPDA1 CXCL1 NIT1 UBA3 ARL1 CAV1 BORCS6 RABGGTB RP2 INPP1 POLR2H LZIC CANT1 RPA2 GYG1 TPM4 KLK6 ABR KHSRP TNNC1 TUBB2A DNPEP IPO9 ENOPH1 ATP6V1B2 CUL2 EIF3G GFPT1 TSNAX PAM GALNT3 ACAA2 AZGP1 GALNT7 F3 MCMBP SCP2 SNRPE RAB35 FTH1 EIF4E PGP SHMT2 PRDX5 SERPINB9 HSPA4 TIPRL RPL10A MICA NANS PDGFD KPNA2 SEC24B SNX12 IGFBP6 DYNC1LI1 DLK2 EEF1A2 WDR48 BAZ1A COL4A1 GNPNAT1 CCN2 BMP1 SNRPD3 GLRX3 OPTN DDAH1 BTD APEH RPL18A INHBB AGRN MAT2A SARNP C4B RABIF GPS1 UPP1 SRI KIF27 GNS KYNU NCDN LRRC20 IARS1 TMEM59 H1-5 AP1S2 NUDT21 YBX1 TWSG1 DYNC1H1 ANLN DIP2B STC1 ADH5 CTPS1 GNAI2 CDH4 ADAM9 CXCL8 CCT6B CFP MYO1C SEZ6L2 IPO11 UBE2G1 RBMX LYPLA2 RANBP2 FHL2 HNRNPF RPL27A FLNA NDC80 CALU CLIC4 UGP2 MAD2L1 DYNC1I2 CFH CHST3 SYNCRIP AARS1 EIF4H PXDN PARP1 DSG2 ECHS1 PSMB7 COPZ1 SLC38A1 CTSF GOLGA4 SAE1 SRSF10 SYNE1 MOCS2 PTPRF PLAUR LARS2 PTRHD1 TPP1 FDX1 FASTKD3 TIMP2 RAP1GDS1 MAP1B HIP1R STAU1 ARF6 CAPZB YWHAH ARHGEF18 LSM12 ANOS1 MEMO1 MAN2A2 DNAJC9 DNM1L CDH11 FLII RAB21 NCKAP1 PSMD5 ERH DENR API5 AIFM1 PLPBP RAB5C HNRNPH3 PSAP CDON ATP1B3 CDC37 RASA2 EIF3K EPRS1 SRSF9 C1R CTPS2 ATP6V1E1 CFB FARSB MUC5B TBCD RIGI PABPC1 BLVRA NPLOC4 STAT3 BPNT1 ARHGAP1 HDAC2 PRKDC SBDS PCYT2 RBM8A MIA3 PSMD2 QNG1 GET3 PDLIM5 SF3A1 RCN1 EIPR1 PSMA1 EDIL3 LXN NT5C LDHA PPP4C DCTN1 CKS1B EFNA5 PPP3CA ARG1 DBN1 MYH9 CPOX SEC24D ZFPL1 TSLIG1 DDB1 PPIE DAG1 SIAE LOX YWHAQ PTBP1 PTPN11 ESYT1 PRPF19 CALR ZW10 FKBP4 SSB PDGFRB SRGAP2 NUTF2 SLIT2 ADSS2 SDC3 SNRPD2 UBQLN1 TBCA FN3KRP DNMT1 GBP1 ADD3 CD14 TRAP1 FAF1 LYPLA1 DDX17 HLA-A SMC1A HBA1 SERPINH1 USP39 FRAS1 TMED9 ARHGDIA WDR1 NNMT ARPC2 COPS5 UBLCP1 CLSTN1 KIFBP IDUA NAXE LTA4H PPP3CB PPIL1 PAIP1 SPATS2L DCPS PSMC5 WBP2 GLTP PTK2 EEA1 IL6 CFL1 LHFPL2 NECTIN2 BCAT1 DR1 FBXL18 TXN CASK PAK2 PPIH OLFML2A PFKL SNRPA GLIPR2 PLAA FLRT2 LRRC47 RPL4 GOT2 MDH2 LGMN POLD1 TPP2 UBE2L6 CD47 PSMB1 HIBCH NUCB2 RBBP7 CAP2 PRDX6 GNB4 NCOR1 PLEKHA6 LAGE3 NOP2 HSPA9 CSF1 RAD23B SERPINA1 CASP3 RAE1 DENND4C DCUN1D1 DDX5 PTGFRN SEMA3B FUS CCDC50 SMPDL3A NPEPL1 FABP5 SDHA PIR TSN DST RAP1B PTGR2 CRKL CST1 PRPF4 RPL11 MAPDA RECQL FBLN1 RABAC1 ABHD14B ACSS2 PRMT6 CUTC CTSC RHOG HYI ERO1A CLIP1 YWHAB CNDP2 WWOX TCAF1 MRRF CPNE1 PLS3 CSRP2 RNF149 BAG2 NUMA1 OAF EML2 RPL24 SDCBP PGM3 ACTN4 GLG1 PHYHD1 MCM3 DCTN3 TUFM RPA1 MCM4 CHMP4B RPS11 NUDCD2 TINAGL1 MAN2B1 SDC4 YWHAZ AKR1B1 RBBP5 DARS1 PLD3 NME1 PYGL TPMT CUL4B PDLIM1 SETD1A THRAP3 NXN SDF4 INF2 DSG1 OLA1 SMAP1 EGFR CROCC RPS27A RAB8A GNA13 ERP29 TUBA1B CCT2 KTN1 BOLA2 ANGPT1 NRG1 LRP5 TP53I3 ACOT7 GPI LAMA3 NLGN2 CNN2 CALD1 EPCAM CD63 CAPRIN1 MAP2K2 KPNB1 PSMB5 ACTN2 OSMR G3BP2 OSBP MED20 UTS2 ABCE1 GNAI3 PML POR UNC45A DNAJC7 SNRNP200 RPL35 LGALS3BP CRIP2 B3GNT2 BAIAP2 KRT6B ENO1 BLMH CRYZL1 SDC1 SLC39A10 UTRN HUWE1 PYGM EIF2S2 CYCS AAMDC GNAI1 GLO1 PFN1 GGH ST14 PUDP COL12A1 MCTS1 HSPA6 MYO18A PDCD10 GLRX5 NAA15 ILKAP NAGLU PTPRK PLP2 CAPZA2 PPA2 RAB4A NPEPPS PRSS2 RPS18 NPC2 EIF2A TRMT1 DOHH GLA H1-2 EXT1 DYNLT3 MYLK TACC3 TWF1 CSTF2T BASP1 ITFG1 JAK1 RNF213 SEC31A GXYLT1 GPRC5A SLC25A6 IMPDH1 GLCE FUCA1 NOG ANK3 XRN2 PSMG2 PSMD7 ARHGEF17 ISG20 NCBP1 SPINT1 CMPK1 S100A11 PPFIBP2 MMP1 CD46 STRN3 PCDH1 VSTM2L MGAT5 LCN2 NONO CPSF7 UBE2H SAA2 CCT6A GCNT1 RPS3A COPB1 OGA PGGT1B EPHB2 KATNAL2 STXBP2 ANXA6 DRG1 QDPR SUGT1 CUTA CSTF3 EEF2 HNRNPA3 SMC3 BAG1 SMC2 UBE2V1 ACAT1 SH3BGRL3 ZC3H15 UFD1 NPC1 MAMDC2 AMBP HADH SPTBN2 SUPT16H RPL8 HNRNPU EXOSC2 WDR89 PSMA5 PARVA CADM4 IDI1 DDAH2 MAN1B1 SERPINB12 NAP1L1 PSMA4 STAT1 LMAN2 SIL1 SCAMP3 NUCLEOLIN IQSEC1 ACAT2 HNRNPAB GALNT2 NEU1 UBE4A ABI1 VAC14 AKR7A2 CTSD C2CD2L DDX1 GALNT1 NTN4 ACP1 RPS9 MYH14 SMARCA1 TOMM34 APIP IGF2R NMT1 EIF3H TPM2 CSNK2B CAMK2D PCDH7 STRBP HLA-C CHMP3 MVP NHERF1 ATE1 NLN EIF3L RCC1 RPS6 AASDHPPT ADISSP RUVBL1 TAGLN PCMT1 PRPF8 RARS1 CLUH LZTFL1 H3-7 QSOX2 VBP1 NUDT3 BSG LIPA ROR1 RNASET2 SRSF1 PSMA3 S100A10 AHCTF1 HSPA13 MRI1 LIN7C MATN3 FGFBP1 NUDT5 UFC1 PRPSAP2 MYOF DHX15 TIAL1 NEDD8 DDX23 BLVRB ACTB ACY1 ENSA SEMA4B STAG2 RPS17 DBNL MPRIP UBE2T LMNA PPP1R14B KCTD12 FAH GRPEL1 RPS23 SMYD5 RAD50 ADSL TPM3 GOT1 TNFRSF12A PPP1CC RPL23A HMGCS1 RPS21 RPS7 HTRA1 WDR82 KNTC1 ULBP3 COL5A1 TPD52L2 HSPH1 STMN1 SF3A3 HNRNPUL2 ERAP1 DCBLD2 CHST14 SERPINB8 PCID2 IFIT2 KLK10 OXSR1 SCARB2 SMG5 DCTN4 KLK5 CYB5R2 XPNPEP1 RPL13 WASF2 AIP PLRG1 S100A2 ISG15 SF3B6 SUPT6H PPP1R9B LTBP4 LRRFIP2 EIF4B HERC4 BCL2L1 CAP1 EIF2B2 MCM6 CRK RPS5 SNRPC NAE1 EPS8L2 MAN2C1 UXS1 CTTN PFAS KIN DCK PNMA3 RPL32 SCAMP4 HAPLN3 PPCS PSMA2 NT5DC1 VCL NIF3L1 HNRNPA0 PCNP LYZ TXNDC5 RPL18 PPT1 GSR VAPA FUCA2 RPL27 MDN1 HSPG2 PDLIM7 SAFB2 UCHL3 LCP1 ANKFY1 TXNDC17 MGAT4B TNPO1 PCNT ASL APLP2 SNRPA1 MIF NAGK CTNNB1 SUMF2 ACTN1 SGCE AP1G1 B4GALT5 UGDH CST6 ROBO1 VPS26A NAGA PPP1CA UAP1 SCRN1 PNPO S100A16 NARS1 HMGB2 RPL23 OSTF1 DPP7 NQO2 COL4A2 MTA2 HCFC1 CDH1 DDX6 IGFBP1 VPS35 XPO1 ACACA B3GAT3 MDP1 TUBA1C UBE2S GLOD4 HACD3 CHAC2 TGFBR2 CASP8 NADSYN1 VDAC1 PTPRM EFTUD2 CD2AP PTP4A1 ACOX3 MCAM USP24 TPR VPS28 TCP1 CPPED1 ADGRL2 RANBP3 AHCY AGO2 PUF60 PDCD6IP ABHD10 HNRNPR HNRNPC PCOLCE2 GSTP1 ADO SPINT2 RBMXL1 VPS37B AP3D1 GPC1 CNOT1 CUL5 XPO7 GNPDA2 MB RPS28 TSLIG3B ITGA5 HSPD1 EP400 SND1 TRIP10 FASN DYNLT1 TGOLN2 ENO3 CANX FZD6 COL6A1 GABARAPL2 SPON2 RBM25 SOD1 PLXNA1 NDRG1 SEMA7A AP2A2 GRHPR GFUS STIP1 ATP1B1 CPSF1 TNFRSF10D IGFBP3 ALDH9A1 ERAP2 RACK1 C3 ILF3 ABRACL PREP TTC9C CORO1B RPL30 RANGAP1 S100A4 VPS26B MAPK15 RPIA GLRX PLXND1 TXNDC12 LASP1 GMDS TIMP4 VEGFC GDI1 PLXNA2 GSN P4HB TGFBI SERBP1 CIAPIN1 FIP1L1 SEPHS1 RABEP1 PDCD6 THBS2 CAPN1 PSMB2 CTSB LRG1 EIF3J EIF3I CDK2 PSME3 POLR2E FGFR1 CHCHD4 HSPA5 ATP2B1 MMS19 APRT CNN3 GNPTG EBF2 RPL5 PSMC6 GORASP2 H4C1 CCT4 RALA NIP7 TIMP3 SLC44A2 LTBP3 CSTF1 IFIT1 PSMB3 YARS1 TGFB1 ASMTL ABCF1 MAN2B2 CYFIP1 RPS2 CD55 RPS16 CTSH UROD PSAT1 HNRNPD MPZL1 GALNS STMN2 HDGF SEC13 COMMD5 MEGF6 RHOA TKFC CNOT12 G3BP1 COPS4 NR2C2AP CCDC124 DHX36 PEPD BANF1 ARF4 EIF4A1 RNH1 VPS29 MFAP2 OGFOD1 PPP5C MAN1A2 EIF3A IPO7 ANGPTL2 GNB1 PROCR AP3B1 GRWD1 ALDH7A1 PPA1 PPT2 CSTB ITPA PLOD2 PDE12 ARPC4 RIDA NUDT2 SNU13 BACC1 LANCL1 AZI2 RRAS2 MATN2 RBM3 YWHAE EXTL2 NHLRC2 JPT1 UBE2I NRDC HEXA NELL2 LRPPRC GCLM NUDCD1 DTD1 PSMB9 SPTBN1 ARL8B PITRM1 DERA RCC2 ACTR1B UBAP2L S100A8 WARS1 CENPF MBTPS1 VIM TSG101 CCT8 ACTG1 PSMD8 DPP3 USP9Y TKT EPDR1 ANP32B LAMTOR4 GM2A PSMD10 PRKCSH ARPC5 CS ANG RRP9 IMPDH2 BCCIP TWF2 PCSK9 HNRNPUL1 PSMC1 CPD MYG1 TNFRSF1A UCHL5 GAS6 HGS SRSF7 PBDC1 POLE3 GOPC FDPS B4GAT1 POFUT1 LAMC1 HK2 AP2B1 ECPAS KRR1 PPME1 PDS5A EPHA4 RPS19 HNRNPH1 SSBP1 RAB11B FSTL3 GAPDH SHTN1 MED27 RPL22 RO60 GALNT10 ARHGDIB CNP PPM1A AGL EIF4A2 AGR2 DLG1 MICALL1 DLD APOE GNA11 SNRNP40 SRP68 ADI1 FAM20B TBL1XR1 SCAMP2 RTCB XPOT FTL UPF1 YWHAG HRAS VAMP8 RB1 XYLT2 GLMP MAGOH SRP9 COPE FHL1 CHST11 MOB1A EIF4G3 ISOC1 SNRPF TRIOBP PFDN6 DNAJA1 CPNE8 MSLN AREG NAMPT S100A9 RSL1D1 VASP DCTN5 JUP USP7 NAA25 TIGAR NEDD4 S100A13 HMGB3 COPS6 IK CKAP5 CTNNA1 CLU SRM ZBTB40 LIPG CAVIN1 RPS3 PPP2R1A CA13 DUT CAB39 PHGDH GOLGB1 LRP6 NUDT1 CST2 CDV3 NAPA HSP90B1 PFDN2 TTC19 ROCK2 RAB7A SPTA1 TMPO TK1 PRDX1 PDIA6 KARS1 PTPRS NHERF2 UBA6 EIF2B3 GUSB SFN SUMO1 DNPH1 PFDN5 CCAR2 RBP4 RGS10 MANBA CTBS SGTA NUDT19 SUSD5 ATXN2L SART3 STK24 TXLNA EFNA4 NEK9 CHORDC1 SEMA6B RPS8 SEMA3E NECTIN4 ATP2A2 CAT RPL7 TMEM132A STXBP3 PROS1 WDR43 ARPC1A XTBD1 VAT1 TBCB TMSB4X PABPC4 CDA CEP164 MDK HNRNPA2B1 HDLBP BCAT2 KHDRBS1 UBE2K ARPC3 HPRT1 SMS SERPINE2 TPST1 RAP1A TUBA4A GSTO1 PLBD2 PYCARD RSU1 CSF2RA SCFD2 NME7 PACSIN3 VTA1 GDI2 LGALSL PRSS3 ASPH NUCKS1 PTPRJ FLOT1 GMFB SEC24C NUDT15 RPUSD2 SERPINE1 PSMG3 HAT1 IST1 CRABP2 RGMB IRGQ MTDH UBA1 DIS3 DPYD APP RUFY1 C11orf68 NOTCH2 ESD ADAMTS1 RUVBL2 PARP4 PGLS IGSF8 FARP1 WDR6 PMM2 PPP6C CUL1 USO1 LARP7 AKR1C3 ITGA1 BZW2 DCD CDKN2C EIF3B PSPC1 CPA4 PACSIN2 MYH4 RANBP1 RAB25 PGM2 CMAS PPP1R7 MATR3 PSMC2 PRMT5 RTN4 SEMA5A KRT6A PSMD9 PTPRG GRN MACROH2A1 UBE2L3 CSE1L COMMD3 CORO1C RABGGTA RBX1 NAA10 AK6 DUSP3 CBR3 FLNC SKP1 CCT3 YKT6 MSRA HEXB HYOU1 CDC42BPG TALDO1 MAN1A1 EFNA1 MACF1 ADAMTSL1 SPRYD4 LFNG MGAT1 PTX3 CKB CCDC80 EZR CMBL RPL14 PSMD11 CCN1 CHID1 DYNLL2 HDDC3 SECTM1 PAFAH1B2 SLC2A1 PLXNB2 ST3GAL2 MCM2 PPP4R3A CRYAB RIC8A DHX9 KLC1 TUBB3 AKR1C1 EEF1G TARS1 SRSF3 MAGOHB CD44 LAMB2 CCT7 NDST1 SOD2 ATP5F1B IGFBP7 HPCAL1 COL7A1 NASP ASRGL1 RPL7A ATF6B LAMC2 HEATR1 GEMIN5 SGSH SLC1A5 OSGEP PREPL COL18A1 HEG1 TFG CAPZA1 IFI30 PGM2L1 CDC73 GRB2 PITPNB HEBP2 EIF1AD MSN HSPA8 LTBP1 LGALS8 MMP14 TCN2 QSOX1 PLXDC2 AK1 MAT2B ERVMER34-1 NRAS EEF1D POLR3C RNASE4 MRPS24 CD82 PPP2CA PTMA ACO2 PFN2 PDCL3 MICB PKM CTSA ALCAM PUS7 MIX23 SEMA3F RFTN1 QPCT FHIT SMC5 DIABLO EXOSC8 TNPO3 TBCC CAV2 AP1M1 HMGA1 STAM SMARCA5 PPP1CB TRAPPC3 ITGAV LOXL2 CPE FTO PDGFA PA2G4 CNBP EFEMP1 STX7 PVR RPS13 CD276 CTSV DLGAP4 CARS1 FAT1 CST4 SMC4 IGF2 STAMBP TRNT1 PAFAH1B3 SRXN1 PHPT1 ATP6AP2 PSMB8 EPB41L2 BUD31 BAG6 EIF2B1 PSMB4 B4GALT3 PTK7 EXOSC7 LOXL4 CZIB ANXA1 EIF4G2 CLTA STRAP ADK MYADM ATP6AP1 FST MAP4 RNF20 CD59 LUZP1 PRRC2C PURB ACYP1 GDF15 TRA2B UBE2M STOM ACLY DEK ALYREF BMP4 CNOT3 P3H1 EEF1B2 MED14 RAB10 THBS1 SF3B1 SNAPIN IDE EXOSC9 STK10 RHOC SORT1 LMAN1 SMU1 FH PIN4 PLS1 ALDOA PTGR1 GCLC HNRNPDL PBK LMNB1 VMA22 GUK1 PRPF38A SQSTM1 MAPRE1 KIAA0319L DCTN2 CPVL OTUB1 VEGFA VWA3B LGALS1 KPNA4 GLUD1 SMAP2 PARK7 LRRC59 SNRNP70 TOR1B IL11 COPB2 FN1 FBN1 GNAS EDF1 LSR RBBP9 AP2A1 GIPC1 MET PEA15 GALM NPTN TRMT112 ACTR2 CTSS EIF2S1 DFFA NOTCH3 RRBP1 PDXP PPWD1 PPIB GALNT18 CHRDL1 EIF6 ZPR1 CAND1 PRCP LRP1 AP1B1 DKC1 KRAS RABEPK PSMC4 TUBB DDX39B RTRAF AMPD2 ITGA3 PLOD3 PSME2 DCAF1 EHD4 CPQ HS6ST1 ARCN1 ATP6V1A SLTM WDR77 IDH1 FMOD DCBLD1 RPL34 EIF5 IGFBPL1 PPP1R12A ACTR3 PI3 CAPNS1 CREG1 COL6A2 NEO1 CUL3 SERPINB6 PSMA6 SNX1 TXNL1 NUP37 CD151 WASHC4 CLSTN3 SERPINI1 ASAH1 SEMA3A BICD2 CDK1 DYNC1LI2 CEMIP CA2 TNFRSF21 DNASE2 ASS1 ARSB EEF1E1 PCBP1 LDHB ITGB4 APEX1 EPHA2 IFI35 ATIC PGM1 PSMC3 VAPB EVPL GALC DIAPH1 COMMD9 AK3 PDE6D C1S MANF SRSF6 EPHB4 CLIC1 NAP1L4 SCFD1 ZYX XRCC5 ELOB HINT2 PDIA3 AHNAK GSKIP PRNP NPM3 ANXA5 ACO1 NRBP1 RPS20 MDH1 EIF4G1 DSP TPT1 HPSE MRC2 RBPJ ACBD3 PTTG1IP INPP5F ZC3HAV1L MOB4 SNX3 PGK1 CHLSN LAP3 WDR13 TMA7 SPANXB1 RPL31 AMIGO2 SPOCK3 CD9 RPS10 GAA RPL28 NAA50 TFRC CRYZ PRDX4 S100A6 PPIF GPX4 ADAM19 NPM1 SEC23B CDC42 JAG1 DPP9 PGF COL8A1 EIF3F SH3GL1 LACTB2 ERCC6L CDK6 PPP2R2A VAMP7 ARPC1B RIPK1 SLC3A2 CSRP1 DDR1 HEXIM1 SEC22B CSDE1 MOXD1 CAPG SRP14 UBL5 HIBADH SCLY ZNF207 MFGE8 REXO2 TNC MINPP1 MYDGF BLOC1S2 RBBP4 TCEA1 ACTR1A RTN4R ENO2 DUSP23 DLST DHFR IPO8 PAPPA TPI1 FLOT2 ESAM MXRA8 LTBP2 VPS18 PSMG4 RPS15A RPS14 GNE COX5B LAMP2 PDAP1 PPM1B NAA20 UBE2A RAN SERPINA3 NUDT14 CDC5L PSMD12 EIF4A3 TUBB6 RPL26 ICAM1 SLC16A3 RPSA ETV6 AFDN VPS25 BCAM FUBP1 RAB18 EPHB6 ARF1 SRP19 METAP2 VCP GSTM3 OTUD6B SOD3 BTN2A1 AIMP2 MAPK14 RAB2A FAM50A DBI ME1 ALDOC SERPINB1 MYH6 CAPN2 CPSF6 IFT27 GABARAP PHLDA2 PEBP1 B3GNT7 ADAM17 ANAPC5 NEDD4L SCPEP1 NSUN2 TAGLN2 PAAF1 SSRP1 ERI3 AIMP1 SYNE2 MVD SRPX2 LARS1 NT5E PTGDS VPS4B LBR ITCH RPS25 LAMB3 FUT8 PLAU PDXK TOM1L1 OGFR PSPH PPIC TRIM25 RASA1 STAMBPL1 CBFB ITGB6 PPIL3 SRGN LSM6 NME2 KRT1 FLNB IPO5 COX6B1 MELTF ANP32E ITGA2 HSPE1 PYGB PALLD NRCAM RPS4X SDC2 TRAPPC6B RDX RPL9 B2M TJP2 DCTPP1 AP2S1 TSPAN14 AP3M1 NIPSNAP3A CAD FXR1 U2AF2 RAB14 IPO4 FAM3C HMBS GBA1 HEBP1 DSC1 ELP5 AK2 LYPLAL1 ERP44 NME3 FSCN1 PAICS SRRM2 EIF5B RPL21 MGAT2 TCERG1 CACYBP PRSS23 ENPP1 PLA2G15 ENPP2 GPR180 CSPG4 PGAM1 PLBD1 LYAR GART CLN5 OVCA2 LRRC40 CHMP5 ELP3 NSFL1C PTGES3 RAC2 PSMD6 FBH1 DAZAP1 RNPS1 SMCO2 LUC7L2 FKBP1A CLTC RAD21 NSF RBM12 DCPH1 ELOC SEC24A PFKP SEMA4D WDR5 BUB3 PSMD3 UBR7 ATRN NHLRC3 GBE1 GMPS PSMD14 HDHD2 PYM1 USP34 AGA ABCF2 GGA2 RPL12 SEMA3C TFPI TRIP11 TIMM13 PLCG1 LMNB2 PGRMC1 CRTAP PLAT CAST FSTL1 ZNF706 PCNA CTSZ RAD23A TGFB2 SF3B2 ATP6V1C1 UTP20 PGD COPS8 DNAJC11 TPM1 CTSL PRKAR1A TMED10 TRA2A RPL29 TGM2 NUCB1 ATP1A1 SMARCC2 BKGD HDGFL3 USP5 PRKAR2A GMPPB KMT2B HLA-B LAMP1 GSPT1 UGGT1 HNRNPK KIF5B DDX21 HNRNPL RALY IDS TARDBP ADGRG6 SLK IL6ST RPS12 KIF23 ASNS UBXN1 POTEE USP14 PRDX3 LDLR RPL13A ILF2 NHP2 HINT1 GALNT5 EWSR1 TLN1 NT5C2 RPL17 SF1 COPS7B UBE2C NUDC DSTN PLIN3 PRC1 NRP2 FKBP3 SMPD1 RAP2C MUC5AC CST3 HK1 GLB1 CRIM1 MYL6 MYH10 CFAP20 LIMA1 PDLIM4 CPSF3 HSP90AA1 ASF1A IL18 SAAL1 SAFB CHST15 EIF3M L1CAM ADPRS PTER CUL4A DPYSL3 IGFBP4 XRCC6 GGCT LSM2 AP1S1 ETFA TTLL12 RRAS CRLF3 B3GALT6 CYRIB PLEC TOP1 RPS27 ALDH16A1 SORBS2 TAF15

Column: mmc2.xlsx-Supplementary_Table_S1-Unnamed_30
Genes (2493): OPA1 SPINT1 ACTL6A PDIA4 MAN2A1 PPP4R2 EPHA4 HSPA4L IFI35 SMPDL3A RAP1GDS1 CLTC MPRIP RBM8A DYNC1LI2 LRP5 NONO TRIM28 GALNT2 CDK2 RPL10 PLBD1 NOP2 PSME3 TSKU PRSS3 GALNT4 GRN PRMT1 TBL1XR1 ARHGAP1 BLMH CLN5 HSPA13 H1-2 THUMPD1 ITPA CCT5 PSMC1 SVIL ASPH PAWR UBQLN1 FLII AIFM1 MAPK15 DEK XRN2 LUC7L CTSA PSMD14 QDPR SEMA6B GSS ALDOC CHMP6 QSOX1 LTBP3 CTNNBL1 CNN3 MYO1C NUCLEOLIN LZTFL1 EWSR1 FARP1 GMPS HEXIM1 CIAPIN1 NIT2 YWHAE ENSA GAA SERPINA3 DDAH2 RBMX FRAS1 VCL MMP1 CST1 ANP32E B4GALT5 LGMN SZRD1 PRKCSH SERPINH1 IGSF8 MXRA8 EXOSC2 ANGPTL2 HDGF PFDN1 DHX15 RPL11 UBR7 PDLIM1 PLXNB2 TTC13 UPF1 PSMB6 ATP6AP2 RAD23B MPZL1 TGFBI FZD6 MAPK14 CD2AP TAF15 LGALS3 PACSIN3 RPS10 HEXA RAB18 RBBP9 EZR PDPR AIDA ERAP1 SLC44A1 GET3 HIBCH NAPA PPP4C MAT2A CNPY2 SLTM XPO7 SNX3 PPP1CA VMA22 COCH TOR1AIP2 RPS7 HSPD1 RPS23 PYGM DDX39B GART RFC5 LIPG EML3 VTI1B EIF5B FSCN1 CRIP2 FSTL3 VEGFA RABIF MTPN NAA20 ACTR10 COPS2 ADAM19 RPS12 TWF2 NCBP2 ATP6V1A PURB MCAM ATP1A1 CST2 ABRACL TIMM9 ZRANB2 ILF2 POLR2G TPP1 COPZ1 ADPGK PTPA PFDN2 SOD3 EIF2S2 GEMIN6 LAMP1 RPA3 SECTM1 TSC22D1 SF3A3 EIF3B RP2 POGZ HRAS COL4A2 TGFB1 PDLIM5 AP3D1 PDRG1 S100A8 EXOSC8 GMPPA NHERF1 TXNL1 RPL24 UBE2I DYNC1LI1 GM2A TGFBR3 ESYT2 ATP2A1 ARL3 RBM3 CLMN NUDT15 AASDHPPT PSMC4 RABGGTA GGH TALDO1 ATP6AP1 ITFG1 ERAP2 POLR2E CWF19L1 PRAF2 PRSS23 RAB5A ABCF2 RTN4 OGFOD1 EED TATDN1 ARL8A PDCD6IP PPA2 TBC1D4 EFNA5 CRIM1 CUL4A MAP2K1 GFUS CAPG SRI SRGN PRPS2 MYH11 MAPRE1 PAPSS1 LRP6 CLIP1 HYI MAMDC2 WDR26 SRGAP2 NPEPPS NME2 CHMP4B WASHC4 CALU HSPA9 ITIH4 PRPF8 CUL5 PPIL3 PSAP MATR3 SDSL KIAA0319L SUPT5H GBP1 SEC13 GLO1 SRP14 CCS HMGCS1 C1S SNRPD3 PSMA7 STK10 GMDS EIF3M GNPNAT1 PGLS THRAP3 CELSR1 LAMA4 ADAM9 ATP5F1B QNG1 EIF3L AMIGO2 S100A6 ICOSLG TES UPF2 IQGAP1 HSPE1 CDKN2C ANAPC1 CAB39 TTYH3 SART3 RABGAP1 CRISPLD2 RFTN1 UCHL3 EIF2B4 PGAM1 PTPN23 PCK2 LRRC59 MIA3 PROCR SDC4 ALDH2 PEA15 AP3M1 NUCB1 CAPRIN1 COX5B CCT4 HTRA1 WDR1 PYGB BRCC3 GSN IAH1 CREG1 MUC5AC NAA15 DNMBP GALC U2AF2 AK4 TNFRSF12A ENOSF1 WDR12 MACF1 GAS6 GCLM BZW1 AHNAK APRT UBE2L3 JUP RGS10 C12orf57 UTRN CADM4 WDR43 CPPED1 FGFBP3 TMEM59 PHF6 LGALS7 PSMD3 BUB3 AAMP INHBB LGALS3BP TOR1B DNPH1 SAA1 AKR1C3 TIAL1 SMPD1 PKP1 ARF6 CALML5 CDV3 CASP8 TRAPPC3 CRELD1 EPRS1 PM20D2 NUP93 CMPK1 CASK LAMTOR4 PSMB9 KMT2C STXBP2 PTPRG IL1RAP CLIC4 GIPC1 PDIA3 DDX23 PITPNA RSU1 KIF23 TUBB2A NCDN ZW10 RSPRY1 CAPN2 SUB1 SEC24B KRT6A SCAMP3 RPL13 SEC24D MDK DAZAP1 NDRG3 DIABLO GLRX POMGNT1 SEZ6L2 CORO1B ASAH1 UGDH PTPRF COL4A1 ZFAND1 ARF4 PFDN4 BASP1 UBLCP1 ENPP1 APMAP CTSB CSDE1 BTD UBE2N ACTN4 NHP2 ADAMTS15 THSD4 NEK9 TMOD3 ANGPTL4 RPL9 HADH DIS3 LASP1 PTTG1IP SAFB2 SMARCC2 UBA1 GCN1 MET M6PR AIMP2 GYG1 MEGF6 CIAO1 DYNLT3 NPM3 RANBP2 ADAM17 PPIA DCPH1 KLK6 PLTP MIX23 C1QBP PSMA5 MCM4 PDLIM4 OAT AKR1D1 CPSF7 SMCO2 DPYSL2 HDAC2 DNAJC11 SKIC2 TRAP1 TSNAX DPP3 HIP1R EFNB2 EIPR1 MFAP2 SUMF2 ANKFY1 GALNT3 SDHA VASN PDXP APPL1 GOT1 PPIB ADI1 NQO2 PSAT1 RPL3 FABP5 PPP1R12A FAH TP53BP1 PIN1 UBE2M TACC2 CSTF1 EIF3D DCD SRSF10 CALR TSLIG3A AACS CCAR2 SERPINE1 ELAC2 GPAA1 PPIL1 CYCS S100A16 TRIM21 QSOX2 IMPDH2 GSPT1 OSMR UFC1 DBN1 EDIL3 MRRF EEA1 SRSF1 GPRC5A ADISSP DDX17 LAMC2 ACAA2 G3BP1 SH3GLB1 CSTF3 TSPAN14 NDNF ETFB SCARB2 CDA P3H1 RANGAP1 TCN2 USP14 EFTUD2 RPS27 GSTK1 RAB14 DBI ACTR1B RPL34 HNRNPU PCK1 TSLIG3B NEDD8 RPS25 SORT1 HDGFL2 ALDH7A1 PSMF1 AARSD1 METTL5 TTC1 MED20 PHGDH NCOA5 PSMD4 SNRPD1 WDR45B DDX5 LYPLA1 LIMA1 PPA1 SLIT2 DSP PSMG4 CPQ TOLLIP RAB8A VBP1 GMPPB COL5A1 EPHB6 MDP1 CTNNA1 LAP3 PSMG2 TRMT1 LMCD1 CTSS DCTN5 PLEC SERPINB12 LIPA SF3B2 PHKB GLMN GINS3 ROCK2 GRPEL1 STOM HSPA8 MSN MANF ECM1 NAA50 POLR2B KPNA4 SUPT16H PSMB4 AGA AP2S1 YKT6 DPP7 C1R MKI67 IDS SERPINI1 TSLIG1 ZNFX1 RAB11B HYOU1 FAM20B USO1 TGOLN2 ESAM RPL7L1 VPS4B PFKP ASMTL CDH4 CLU PURA UBE2G1 SPANXB1 MICA SERPINE2 HNRNPH1 DIAPH1 NLN PCBP1 MYH10 RPL35 PTGES3 PUDP UAP1 GOLM1 HNRNPC CCT6A ARPC3 GLCE PRDX1 IDE ERP44 LRRFIP2 TOP1 CSTF2T LAMA3 AKR7A2 PPP1CB FBXL18 MAD2L1 ACP1 PRCP FUS RPL18 IGF2R RBMXL1 HECTD3 EXT1 CXCL1 VWA1 THOP1 STARD7 ME2 ADAMTS1 BCAM HEBP1 FAF1 SETD2 STAT1 FNBP1 TPX2 RAD50 EIF3H COPS5 NUDT1 MCM2 PRDX6 LOX SPRYD4 STX6 HDLBP EPHB2 PAM LAMB3 NT5DC1 PTGFRN PI3 FAT2 PAFAH1B1 STAMBPL1 MAP4 S100P ZC3HAV1 EIF4A1 SRXN1 FXN VPS26B RAD23A RPS15 RPL27A CTSL ANP32B KDM1A RPS16 PMPCB COPS3 TUBGCP2 NUP85 NIPSNAP3A TM9SF2 CCT7 LARS1 NPC2 KIN LAMC1 IGF2 KPNB1 LMNB1 SF1 ALDH16A1 RTCB TIGAR SERPINF1 ITGB6 DRG1 CHMP1A NNMT PSMC3 RALY SMARCE1 RALA APP UCK2 ENO3 COPS4 PPCDC PIN4 IL6 LYAR RBM4 PPCS OPTN ANG SEMA7A RPS17 RBPJ RPS19 CMTR1 GLB1 RFK PSMA2 RNPEP MAP1B BLOC1S1 OTUD6B PAIP1 TCERG1 DDAH1 DCK RTF2 MYH6 LSR BAG6 CKS1B EHD1 RBBP7 TIMP1 PPP2R1A SSB SRSF7 CP MLEC RHOG POLR2H ARHGEF2 CASP3 PHYHD1 XPO1 ABI1 NEU1 FGFRL1 RAB2A TXNDC9 GTF2F1 MTDH LAMA5 ARGLU1 RRAS BAG1 COPS6 EEF1G NOTCH2 ACO2 SCARB1 OGFR NAA25 PNPO CFL2 MOCS2 DNPEP CARS1 GNB1 GNA11 STAMBP RMI2 LARS2 VWA3B PDE12 SYNGR2 RCC1 DKK1 C4B CNBP SRPX NLGN2 TXLNA CRK PDCD4 THG1L DYNC1I2 NME7 GMPR2 PPIF CHMP5 ARPC5L CNDP2 SNRPE CPNE3 NRG1 TCP1 ATR SRRM1 ADGRL2 EFNA1 EIF2B5 AXL LSM6 FBLN1 CTSC COPS7B CNP ROBO1 FUCA1 RRP9 MTA2 H3-7 LIN7C MDN1 ARRDC1 SFN KLC1 VAMP8 RANBP3 POFUT1 ICAM1 NUDT14 ATP6V1G1 LZIC RAB21 COL7A1 PSMB1 MAN1B1 USP13 SPOCK3 SF3B3 BSG LAGE3 XRCC5 TIMP2 B3GNT2 ANXA6 MATN2 NOP58 IFI16 STXBP1 PTPRS HECTD4 NUDT9 PRPF6 B4GAT1 GLRX5 BCAS2 CAPZA2 OSBPL8 ACTN2 HEXB ANGPT1 GMFG CRYZL1 KRAS TMEM139 ANXA1 SEC31A XPO4 TXNRD2 SRSF6 ACAT1 HNRNPDL COL18A1 MYOF PCDH7 PBK PCSK9 PRRC2C CUL4B CKB NADSYN1 ACTN1 EPS8L2 RICTOR DCTD STAU1 MAPKAPK3 SDC1 PSMC5 MAP2K2 RMDN1 SORD CD81 NOP56 PPP2R5D BMP4 GDF15 IMMT CUL2 USP7 TMSB4X SEC22B CUL1 CALD1 ATXN10 SRP19 PGM2L1 CANX DSC2 VIM ECH1 PACSIN2 XTBD1 ALAD NAGA WDR6 YBX3 RHOC SHPK BCCIP LYPLA2 LMAN2 TKT AAMDC CAPZA1 GALNT18 DCTN3 BTF3L4 SMCHD1 ACAT2 FH HUWE1 MYH4 IARS1 CD63 CTH CX3CL1 LMNB2 YBX1 SNX2 PSMC2 HSP90B1 RABGGTB AARS1 BAG2 F11R SERPINA1 ATP2B1 BLVRA RPL28 EML2 GORASP2 RAB27B RNF181 FUT8 PGM1 FDX1 CAT PRPSAP1 ROR1 PEBP1 DCAF8 DUT GDI2 ATXN2L TARS1 NRDC SEC23B NELFB RPS20 RAP2B ATP6V1B2 GBA1 ISM1 PLRG1 DNAJA1 TNPO3 NAXE STRN3 LTBP4 FXR1 GNAI1 RAI14 EMG1 RPL22 EXOC4 PARP4 EIF3J VPS35 PFDN5 SEMA3A PTGR1 ARHGEF1 SPAG7 FTL IRGQ RALB VPS33A SORBS2 CLASP2 SLITRK6 CCDC90B PPP2CA LOXL4 ACLY TNC LSM12 AP1G2 PLD3 CDK17 ADH5 GNB4 P4HB MGAT2 PDXK PITRM1 PDCD5 UBR4 CDCP1 MAT2B KRT18 BZW2 PGM2 BAZ1A LRP8 BUD31 TXNDC17 NR2C2AP MSRA B2M CDC5L GAPDH AP2A2 PAPSS2 GALNT5 PSMD11 DPP9 HDGFL3 OSBP SPON2 SERPINB9 MCMBP HNRNPL DHX9 NRAS SEMA4D OSTF1 ANK3 STX7 PFN1 GNAS TACSTD2 CD276 CAPZB CANT1 API5 CTSF NHLRC3 GPX4 AK2 PLS1 STRAP RPS2 SPAG9 SMARCB1 FASTKD3 CXCL8 TRIM33 SRM MAN1A1 UBA3 CDK1 TPD52L2 CMAS CA13 TUBA4A SMARCA4 STMN1 NPTN FASN PARK7 EXOSC6 EXTL2 MAN2B1 KPNA3 GLOD4 DFFA EIF4G1 PGM3 PDGFD MAGOHB CROCC COX6B1 CAD CD151 COL6A2 IGFBP6 CHID1 CEMIP2 LOXL2 PTPRA HNRNPUL1 ERVMER34-1 ANXA4 ITGB4 RIC8A TSC1 ENO2 LHPP SARNP SNRPD2 ENO1 NOTCH3 FBL TRIP10 CSPG4 RBX1 CRLF3 SNX12 ARFGEF2 CLSTN3 MTHFD1 AP1M1 VAPA DYNLT1 ECHS1 CSRP2 PSMA1 RUVBL1 BAG3 TTN RPS29 TFRC CIAO2B GLUD1 NAP1L4 TXNDC5 PLOD2 MACROH2A1 SDF4 ACOT13 FSTL1 SAA2 SFSWAP ATOX1 ZNF207 PLXDC2 PPP1R7 CIRBP EIF3F NUTF2 CACYBP MANBA VAPB SEC23A MRC2 RPS4X SNRPA CTSD DARS1 DYNLL1 RNASET2 SCP2 BMP1 PHPT1 TWF1 SQOR APLP2 STIP1 TGFB2 RPA2 TNFRSF21 RPL14 ARPC2 PABPC4 BCAT1 CCT2 VTA1 FLNC LIF MDH2 GCLC PLCG1 SCLY ACIN1 SIAE RPL4 CLTB PSMD7 POR SNW1 KPNA1 USP15 PUF60 ERO1A IPO8 DHX36 COPG1 PGK1 ELAVL1 EPDR1 PFDN6 FERMT2 RPL31 PDCD6 CTPS1 PPAT MELTF DNAJC8 RTCA CHURC1 FLNB NECAP1 GNG12 LAMB2 METAP2 HMGA1 LCP1 NAGLU RPL15 NUCKS1 RIPK1 FAM107B RUVBL2 AKR1B10 ITGAV POLDIP2 PCBD1 IL6ST DSG2 CPNE8 DSC1 UBE2L6 PLPBP HNRNPF CTBP1 PAAF1 CD55 VARS1 NUDT2 DNASE2 DDX1 PFAS DUSP3 EIF6 COPB2 NAGK SERPINB6 LONP1 CEMIP ANXA8L1 MYL6 TXNL4A KRT1 LNPEP HPRT1 TBCA PKM SRC VASP COPS8 NPC1 GNS COX17 ITGA1 CTSV CUTA CCNDBP1 UBE4A G3BP2 ARMC1 SYNCRIP CDK6 ISOC1 SLC7A5 PPP6C EFEMP1 PARVA NOG SUGP2 MINPP1 HSPBP1 LIPH GBE1 SNU13 COPA ITGA3 COPE S100A13 NLE1 GALNT7 FGFR1 PPT1 AP1B1 CFB HK1 OTUB2 NUP37 EPS8L1 CCDC80 EPS15L1 TPP2 FN1 CDC73 PSME1 PSMB2 HEATR1 DBNL ARL8B RIGI CSNK2B GALNT6 UBAP2L SLC16A3 CMBL NME1 HLA-B GSTO1 COL8A1 RAB7A ANXA11 UPP1 DCTN2 EIF2A ANKRD26 HINT2 CAP1 ILF3 FAM3C UFM1 B3GALNT1 PRDX5 PGRMC1 PABPC1 ICAM5 CASP14 RPL8 IGFBP1 FLNA YWHAH RARS1 IST1 GINS1 SUMO1 GNPDA1 TMSB10 CST3 S100A3 MSH6 DYNLL2 SDC2 RPL26 ITGA5 PABPN1 RPP30 LANCL1 CSE1L MTG1 PLAU PSMD6 ZG16B SCRN1 ABR SIL1 CRKL IMPDH1 SEPHS1 NUCB2 NASP YWHAZ SH3BGRL3 PAPPA ADAMTSL1 UBE2V1 NUDT4 ADGRG6 CCDC50 MYO18A MBTPS1 CAMK2D COX16 FBN1 PLOD1 MPI ISG15 AMFR AGRN ARHGEF17 VPS25 LGALS1 PRMT6 PDGFRL MAP1S EIF5 LRG1 EIF4G2 MOB4 ANP32A MAPK9 NUDT3 DERA PNP WRAP53 PTGDS ZNF706 QPCT NUDCD2 KPNA2 CPE SMS FUCA2 SELENBP1 IQGAP2 SOD1 COL12A1 APEH PPP1CC PA2G4 GSTM3 GGCX ARFIP1 GOT2 ARG1 PRKAR1A DNAJC9 HNRNPA2B1 GRHPR XRCC6 PPME1 CPSF1 TRAPPC6B AMBP ALDH9A1 TSG101 SMAP1 GALM DCBLD1 CBX1 STRBP MED12 EXOSC9 AHCTF1 DTD1 TFPI LTA4H VDAC1 XPNPEP1 RUFY1 SETD1A FAM20C PTX3 SSU72 CD46 FHL2 ETF1 HNRNPR DST HDDC3 STX3 VSTM2L PPIC ACP5 PDGFA FAT1 ACY1 ACYP1 MAPK13 SLC39A10 SLC39A14 CDC37 SNAPIN MCM6 PDS5A GNB2 WDR82 FHIT MCM3 STK24 SPTAN1 CTSO EIF4E CST4 PSMA3 LMAN1 DNAJB6 VAT1 NAE1 GCNT1 NBN CAPN1 RPS8 GRB2 PSMB3 CMTM6 FJX1 CES4A VPS29 MYDGF UEVLD SRP68 ADSS2 CRTAP MYH9 RPS3A CRABP2 LRP1 RGMB PCM1 RPL19 NRBP1 CTSH PSMD2 OTUB1 ST6GAL1 PMM2 MOB1A CPD KHDRBS1 PBDC1 RPL35A PSMD12 EIF3G NAT14 RNH1 COA6 ELOC OLA1 NSF ANXA5 ANTXR1 USP5 HSDL2 RPS13 ASL HNMT GPI CSTA NCAPG CYRIB AHSA1 CDH11 RPL7 UBA2 PREP PRSS2 EIF4H SF3B4 HNRNPAB SNRNP70 MAP4K4 PLIN3 RTN4R LYN NSUN2 EFHD2 UTS2 PALLD HNRNPD MUC5B ERH AGO2 TLN1 SFPQ SNX17 CRYZ EGFR ADK CAVIN3 BAX TTC38 PPP1R14B DUSP23 CYFIP1 PPIL4 KYAT3 TAGLN2 LRPPRC PAICS IGFBP4 GCNT2 TNPO1 MAPK1 GNA13 PARP1 L1CAM SWAP70 CNOT1 CD99L2 FDPS RIDA ABHD10 FKBP1A PSMG1 TWSG1 CORO1C PSMD5 PPP2CB KATNAL2 NUDT5 XYLT2 DNAAF10 CAP2 TCEA1 SERPINB1 CDC42 UNC45A FCGBP SRPX2 LDLR TUBB6 NSFL1C RABEPK TERF2IP SBSN PLAA PEPD G6PD FTH1 CD59 AHCY LSM8 SMC2 RPLP2 UBA6 USP9X GXYLT1 TFG SF3A1 MARCKS NRP1 COL6A1 MED18 REXO2 H1-4 PIR WDR89 IGBP1 THYN1 MGAT4B ULBP3 STAT3 TRMT112 PSMD1 RECQL ARHGDIA PRNP PPM1A PLS3 XPOT GUK1 TOP2A UGP2 MEMO1 AP2B1 CKAP5 HMGB2 AGR2 RAB5C EEF1E1 ACACA HINT1 RDX GPS1 SRPK1 IPO9 IDH2 PPP3CA NUMA1 ACBD3 ATF6B PTPN1 IMPA1 CDKN2AIP LARP7 PSMD10 ETHE1 CLNS1A PLCB3 PLAT CDON SLC3A2 PTPRK COTL1 MGAT1 CBR3 EIF4B SCPEP1 TNFRSF1A MYBBP1A DLK2 IPO11 SUGT1 ITGB1 UBE2S IGFBP7 TP53I3 PSPC1 VPS16 CD9 HNRNPM TUBB4B CBR1 CSTB DLD AIP SUPT6H ESD PPP6R3 CPNE1 SHMT1 EIF3K SSBP1 BICD2 SRRM2 PTER CTBS UFD1 TUBB SAE1 PRPF19 CAND1 TCEA3 RAE1 DLG1 YWHAG GAR1 DDX21 SND1 ENOPH1 CLTA EIF3E OAF AGT APEX1 TUFM CLUH PSMC6 GSTZ1 CLIC1 ECI1 PCBD2 EIF4A2 MARCKSL1 AIMP1 BKGD CAV1 RPL6 LMNA YWHAB S100A10 PAFAH1B2 CCT6B SH3BGRL UGGT1 PTPRM RARRES2 RBM12 EIF4A3 NT5C2 IFIT1 JAG1 TMED10 TMEM132A VPS28 POLE3 PRKAR2A CLSTN1 SEMA3C STMN2 BLOC1S2 IPO4 B3GNT7 TSN ACTB NIF3L1 AKR1B1 ASNS PTK2 RPS11 RPS6 ESYT1 ALDOA LAMP2 CCAR1 HSP90AB1 PLA2G15 AKR1C1 NT5E CDYL KYAT1 GEMIN5 RNF213 TINAGL1 ASS1 GALNT10 VRK1 PTMA PYCR3 UBE2V2 CCN1 DAG1 PCBP2 SOD2 IPO5 PFN2 EEF1B2 RPL17 NUDT19 THBS1 RPS5 B3GAT3 RPS21 BPNT1 ST3GAL4 HGS EXOSC4 GNPDA2 EEF1D PPM1F PTPN11 AMPD2 ATRN HLA-C CCDC124 HNRNPUL2 EBF2 ANXA7 NECTIN2 CHST14 STC1 RNF149 FTO FN3KRP SMARCA5 QKI NT5DC3 MRTO4 PSPH KCTD12 TUBA1C ACSS2 OLFML3 NANS NAMPT CRAT LGALS8 DNM1L DAPK3 POLR1C ADPRS EPHB4 RHOA SRP9 HDHD2 PITPNB PCYT2 FLRT2 LBR FUBP3 GANAB HSPB1 NPLOC4 SEC24A EEF2 CARM1 MRI1 MICALL1 TGM2 CTSZ ALDH3A1 PSMA6 GPC1 POTEE ITGB5 ACOT7 THOC2 TXNRD1 LXN PRDX2 NARS1 GRWD1 RRAS2 MICB SQSTM1 CPVL MMS19 SRRT ADAM10 ZFR CHLSN IL18 TPM4 RBBP4 WDHD1 RPL5 AK1 ABCE1 RPS15A HSPA6 LSM2 PRKDC PLAUR C11orf68 CSF1 YWHAQ HACD3 STAM PCNT SARS2 FKBP3 ATP6V1E1 PRMT5 KHSRP C3 LTBP2 SCAMP4 RPL7A SAR1A HMGB3 HIKESHI PGGT1B PLP2 NTN4 PPIH DHPS JPT1 XPO5 MYG1 ATP1B1 PODXL GTF2F2 LAYN RPL29 SERPINB8 BPNT2 PPID NUDCD1 RAB6A TPI1 PSMD8 OGA ADA IDUA COLGALT1 RPS9 RPL18A ITGA6 CYB5R2 NEO1 ACO1 CSTF2 GLA MYLK UROD ACVR1 KARS1 GALNS APOE UCHL5 HEG1 TMA7 RPL12 RACK1 NANP NIT1 APIP HNRNPA3 DICER1 SNRPA1 LCN2 DIS3L2 DPYSL3 NRP2 IFIT2 PPP4R3A FAM120A ARRB1 AP3B1 SEMA5A NPM1 CUL3 DCBLD2 SYNE1 ACTR1A ARF1 DCPS SAFB GOLGB1 LRRC40 ANXA3 MTREX RTRAF FMOD RPL23 RPS14 NIBAN1 COPB1 LSM3 LRRFIP1 RPIA IDI1 PDGFRB ABHD14B GLG1 SSRP1 CHST11 FAM3A LGALSL CPOX AP2A1 TIMP3 TIMP4 IFI30 CPSF6 RCN1 TPM1 PSMB7 ADO PDLIM7 WARS1 IGFBP3 TXNDC12 KTN1 PITHD1 ME1 PDAP1 SBDS PAK2 YLPM1 DRAP1 SNRNP200 GNAI2 DYNC1H1 RNMT ARL6IP5 TRNT1 NHLRC2 DCTN1 MAN2B2 BRK1 CEP164 WDR5 F3 STX12 NCAPD2 SETD7 MMP14 TOMM34 TBCD NHERF2 RAC2 ELOB PRDX3 RPL27 SEC24C DCTPP1 RBKS SACK1D NRCAM CBX3 IDH1 HIBADH ATP6V1C1 CNN2 ARIH2 PCNP PSMD9 SNX1 UBXN1 ATP5F1A SMC1A GTF2I TPR ACTN3 INF2 SEMA3B ATE1 KIF5B EIF3A TTLL12 PLBD2 SF3B1 RNF7 HAT1 TMED9 SEMA3F DLST CS KYNU TRIO LAMB1 SCRN2 ARPC1B RAP1B PRPF4 GGCT RRBP1 RPL23A SPATS2L PSMB8 GOPC SPTBN1 MCTS1 CSF2RA HNRNPH3 AKAP8L LACTB2 LDHB CD82 PPT2 PYCARD H4C1 TBC1D13 RAB10 IRAK1BP1 SLC1A5 HAGH GUSB EHD2 DKC1 CTNNB1 RPL13A AP2M1 RPS27A ARL2 HARS1 ADRM1 LMO7 LRRC20 GOLGA4 PTPRJ BANF1 RPL32 PSMB5 ABCF1 HSPA5 SLC2A1 HS6ST1 EPCAM RPSA SNRPF SKP1 ARHGAP17 HSPA1L STAG2 SUPT4H1 ADNP PSMD13 EIF2B3 CCT8 NACA ZNF428 RPL21 KRT6B PGD DNAJC3 ELP1 TAGLN HS3ST1 EPHA2 FLOT1 UBL4A LDHA ARSB NDRG1 CBFB TIPRL RAB23 SNRNP40 TUBB3 PDCL3 CD14 PCNA S100A4 AKR1A1 KIF27 NMT1 COMMD5 UXS1 PFKL MGAT5 PRKACA HEBP2 RPRD1B AK6 EHD4 IPO7 TBCB GAPVD1 MVD DENR HMCN1 EIF3I CCBE1 ERP29 FARSB RANBP1 PVR TPM2 CFL1 BCAT2 OGDH SGCE PLOD3 HERC4 PROS1 NUDC DTYMK EXOSC5 PCOLCE2 HDAC3 PPP5C NCSTN HSP90AA1 ADAM15 PPP2R2A LUC7L2 PSME2 NXN BAIAP2 NELFCD MIF SGTA UBE2Z GALE PPM1G MOXD1 HSPG2 ARID1A RPS28 PHF5A C2CD2L CYB5A UBE2K PRP4K CD44 COPS7A SYNE2 DDX6 ZPR1 NUDT21 HNRNPLL FKBP4 SHMT2 TRIM25 LRRC47 ACTR2 SEMA4B CZIB CD47 SUMF1 LCMT1 GALNT1 TRIOBP ACTR3 CPA4 UBL5 DCTN4 AIFM2 OVCA2 NELL2 SEC14L2 HLA-A DPYD TCAF1 PTRHD1 BOLA2 CA2 MSLN GMFB ECE1 GLTP HNRNPK TTC9C DOHH CHST3 STX4 LYPLAL1 ALCAM POLR1E RO60 SMC4 ECPAS EIF2B1 RPAP3 RAD1 RPS3 GNAI3 ITGA2 SCFD2 RAN DDX42 HAPLN3 FUBP1 NCKAP1 NEFM SDCBP MVP PCSK5 TRMT5 MBNL1 AK3 COMMD9 KIFC1 FNTA RARRES1 GCSH IGFBPL1 PTK7 TBC1D23 AZGP1 MAPK3 DDB1 BROX PDIA6 B4GALT3 SMYD5 EXOSC7 TLE3 SPINT2 UGCG EP400 EDF1 TUBA1B DNAJB11 USP39 SERBP1 NIBAN2 BLVRB FAM91A1 SRP72 S100A11 HLA-F NCBP1 CKAP4 CAPNS1 WDR77 DNMT1 CELSR2 TFPI2 PCSK1N VCP VPS52 MEAK7 CAVIN1 NOL3 PCDH20 PPP2R5E PSMA4 DYNC2H1 UBE2A OLFML2A UBAP2 AP1G1 CDH1 CFH LRPAP1 RCC2 GDI1 PGP FBXW10 HNRNPA0 RNASE4 ARIH1 VEGFC POLA1 HSPA4 RPS18 CTTN EIF2B2 IARS2 LTBP1 CFP HMBS DSTN ACTG1 ADSL MFGE8 PTBP1 ARCN1 IK NDUFV2 RPA1 PLXNA1 ALYREF GLRX3 PRDX4 KIFBP TPM3 RPL30 CHORDC1 CAST CSRP1 ITCH THBS2 USP19 ARPC1A FEN1 WDR48 MATN3 PPIE OSGEP TPD52 ARHGDIB TXN ARHGEF18 ENPP2 RPL36 GSKIP YARS1 CHST15 PYGL ZYX CBX5 ATP5IF1 SGSH TOR3A GSTP1 GFPT1 PXDN LFNG PCMT1 IFIT3 DSG1 ARPC4 UBE2C SHISA5 ATIC PML EXT2 SBNO1 TUBB8 POLD1 TPT1 MLST8 PAFAH1B3 YTHDF2 SCFD1 CST6 VPS45 DDR1 LANCL2 GSR CLDN4 SEH1L EIF2S1 HSPH1 INPP1 CCT3 TJP2 WNK1 PAXX NPEPL1 MYH14 SRSF3 SLPI CCN2 DNAJA2 SMC3 CFAP20 RPL10A MDH1 PPP4R1 FST TMPO GABARAP GNPTG VPS26A RBM25 ARPC5 NAP1L1 TNNC1 MAGOH
